Paper: PMC10024841
Gene lists read by software from the paper's tables and supplementary files (Rummagene). Names were converted to human gene symbols, whatever the organism studied; row order is not kept.

Column: 12935_2023_2886_MOESM4_ESM.xlsx-TargetScan7-Target_gene
Caption: Additional file 4. TargetScan
Genes (825): ABCF1 ABHD2 ABI2 ABL2 ACACB ACER3 ACOX1 ACTG1 ACVR2B ADAMTSL3 ADAP1 ADCYAP1 ADD1 ADGRA2 ADGRB3 ADNP AFF4 AGFG1 AGO1 AGO3 AGO4 AGPAT3 AIFM1 AJUBA AK2 AKAP12 AKAP13 AKIRIN2 ALAD ALG9 AMMECR1 AMOT ANK1 ANK3 ANKFY1 ANKIB1 ANKRD42 ANKRD52 ANO3 AP3M1 APBA1 APPL1 AQP11 ARHGAP17 ARHGAP19 ARHGAP5 ARID2 ARID4A ARIH1 ARIH2 ARL8A ARMC1 ARMC8 ARNT ARPC5L ASH1L ASIC1 ASPNAT ATAD2B ATL2 ATP13A3 ATP1B2 ATXN1 ATXN1L ATXN7 ATXN7L1 AVL9 AXIN2 BACH2 BAK1 BAZ2A BAZ2B BCAT2 BCKDK BCL2L13 BCL2L2 BCL9L BCLAF3 BDNF BLMH BOLA3 BTG2 BTLA BTRC C1orf226 C2CD5 C6orf62 CAB39 CACNA1C CACNA2D1 CALU CAMK2G CAMK2N1 CAMKK1 CAMKV CAPZA2 CARM1 CASK CBARP CC2D1B CCDC171 CCDC178 CCDC50 CCDC6 CCNE1 CCNG2 CCNJ CCNYL1 CD164L2 CD69 CDC20B CDC27 CDC37L1 CDC42SE1 CDC6 CDK12 CDK14 CDK5R1 CDK6 CDK8 CDV3 CEACAM1 CECR2 CELF2 CELSR2 CENPP CEP72 CEP85L CGGBP1 CHD1 CHD2 CHD6 CHIC1 CHRM1 CHST11 CINP CLCN5 CLIP1 CLOCK CLSPN CNDP1 CNNM2 CNOT6L CNTNAP1 COBLL1 COPS2 COPZ1 CORO2B CPEB3 CPSF2 CREBRF CRELD1 CSNK1A1 CSNK1G2 CSNK1G3 CTNND1 CUL4A CXXC1 CYRIA DCAF10 DCAF5 DCBLD2 DCP1A DCTN3 DCUN1D3 DCUN1D4 DCUN1D5 DENND5A DEPTOR DESI1 DGCR2 DGKH DIAPH2 DICER1 DISC1 DKK1 DLG4 DLG5 DLL1 DNAJB4 DNAJC3 DPP8 DPYSL3 DSC1 DSC3 DUS1L DYNC1I1 DYNC1LI2 DYNLL2 DYRK2 EBF1 EDA EDIL3 EFNB2 EIF1AX EIF4B EIF4EBP2 EIF5 ELAVL3 ELK4 ELOVL6 ELP1 EML5 EN2 ENPP2 ENTPD4 ENTPD7 ENTREP3 EPC2 ERLIN1 ESF1 ESR1 ESRRA ETF1 ETNK1 ETV3 EVA1A EXOC5 FAF2 FAM110C FAM117B FAM13B FAM168B FAM81A FAT4 FBXL18 FBXL20 FBXO10 FBXO24 FBXW7 FDXR FERMT2 FEZF1 FGF10 FGF18 FGF2 FGF7 FLOT2 FNBP1L FOXG1 FOXJ2 FOXJ3 FOXP1 FRK FRYL FSTL4 FUBP1 FUCA2 FURIN FZD4 G3BP2 GABRB1 GABRG2 GABRQ GADD45G GALNT13 GALNT7 GALNTL6 GAN GATAD2A GATAD2B GGA3 GIT2 GK GLRA2 GLUD1 GNAI3 GNAO1 GNPNAT1 GNS GOPC GPATCH8 GPC6 GPCPD1 GPR12 GPR6 GPRIN3 GRAMD2A GREM2 GRIN2A GSKIP GSTCD GTPBP2 HACD2 HACD3 HAPSTR1 HAUS5 HCFC2 HELLS HELZ HERC2 HIC2 HIPK2 HLF HMGA1 HMGA2 HMGB1 HMGN2 HNRNPA2B1 HOXB2 HOXD10 HPSE2 HSD3B7 HSPA12A HTT HYCC2 IARS1 ICE1 IFFO1 IGSF3 IHH IMPA1 IMPG1 IRF2BP2 ITPRIP ITSN1 JADE2 JAKMIP2 JOSD1 JPH3 KANK4 KAT7 KATNBL1 KAZN KCMF1 KCNA2 KCNC4 KCND1 KCNH1 KCNK12 KCNK7 KCNN3 KDM7A KHDC4 KIAA0232 KIAA1958 KIF1B KIF21A KIF23 KIF3B KIF5A KIF5C KIFC2 KLF4 KLF7 KLHL18 KMT2D KPNA1 KPNA3 KPNA4 KPNB1 KYAT3 LANCL3 LARP4B LATS2 LCOR LDLRAD2 LETMD1 LHPP LHX4 LIN28A LIN7A LONRF1 LONRF3 LRIG2 LRP1 LRP1B LRP2 LRRC14 LRRC15 LRRC36 LRRC40 LRRC4C LRRC55 LRRC8D LUZP1 MAF1 MAK16 MAML1 MAP2K6 MAP3K21 MAP3K3 MAP4 MAPK1IP1L MAPK8 MAPKBP1 MARCHF3 MBNL1 MBNL2 MBNL3 MCFD2 MED26 MEF2D MFAP3 MFN1 MFN2 MGA MIB1 MIF4GD MIGA1 MMP24 MMS19 MRPS23 MSH6 MSI2 MTF1 MTFR1L MTHFD1L MTMR3 MTMR4 MXD4 MYB MYBL1 MYCN MYH9 MYNN N4BP1 NAA15 NAA20 NAV1 NAV2 NCOA2 NDEL1 NECTIN1 NEDD9 NEK10 NF1 NFAM1 NFAT5 NFATC2 NFIA NFIB NHSL2 NLRP1 NMT2 NOL4L NOS1 NOTCH2 NOVA1 NOVA2 NPAS2 NPAS3 NR1D2 NR2C2 NR4A3 NREP NRIP1 NSG1 NUAK1 NUDCD2 NUP37 NUP50 OAF OGT OIP5 ORC6 OSBPL6 OTUD4 OXLD1 PABPC1L PACSIN1 PAFAH1B2 PAG1 PAIP2B PAK3 PALM2AKAP2 PAPPA2 PATJ PAWR PCDH17 PCGF2 PCGF5 PDCD10 PDE3A PDE3B PDE4D PDE8B PDHB PDIK1L PDK3 PDK4 PDS5A PDZD8 PEG10 PELI2 PER2 PGRMC2 PHF19 PHF20 PHF5A PHYHIPL PI4KB PIANP PIEZO1 PIK3R1 PITPNA PKIA PLA2G2F PLAG1 PLCB1 PLEKHA1 PLEKHA7 PLEKHF2 PNISR PNN POGLUT1 POLDIP2 POMGNT1 POU3F2 POU3F3 PPIG PPIL4 PPIP5K2 PPM1E PPP2R3C PPP2R5C PPP3R1 PPP4R3B PPP6C PPP6R2 PRKAB2 PRKCE PRKG1 PRMT8 PRP4K PRPF38B PRR14L PRRT2 PSMF1 PTEN PTH PTPN4 PURA PURB PWWP2B RAB10 RAB11FIP2 RAB11FIP4 RAB15 RAB1B RAB30 RAB40A RAB40AL RAI14 RAN RAP2B RAP2C RASAL2 RASSF4 RASSF5 RASSF8 RBAK RBBP6 RBM24 RC3H1 RCAN1 RDH10 REST RFWD3 RGS17 RGS4 RIMS3 RNF125 RNF152 RNF157 RNF24 RNF38 ROR1 RORA RORB RPGRIP1L RPRD2 RPS6KA3 RPS6KA5 RPUSD1 RRAGC RSPO3 RTKN2 RUNX1T1 RYBP SALL1 SALL4 SATB2 SBDS SBNO1 SCAF8 SCAI SCAMP5 SCML4 SCN1A SCN2A SCN8A SDC2 SDCBP SDHAF4 SEC22C SEL1L3 SEMA6A SENP5 SEPTIN5 SEPTIN6 SERPINH1 SETD1B SETD5 SF1 SGMS2 SGSM2 SH2D2A SH3BP4 SH3BP5 SH3BP5L SH3GL2 SH3PXD2A SHC3 SHROOM3 SIK2 SIM1 SINHCAF SIPA1L2 SIX4 SKOR1 SLAIN2 SLC20A2 SLC25A37 SLC2A13 SLC2A14 SLC2A3 SLC30A10 SLC35A3 SLC35G1 SLC44A1 SLC45A4 SLC5A3 SLC66A2 SLC71A2 SLC8A1 SLC8A2 SLITRK1 SLITRK3 SMARCE1 SMCHD1 SMS SMTNL2 SNCG SNRK SNURF SNX11 SNX12 SNX18 SNX24 SNX3 SNX30 SOCS7 SOWAHC SOX6 SP3 SPATS2L SPIN1 SPRY1 SPRY2 SPRY3 SPSB4 SPTBN4 SREK1 SRGAP1 SRGAP2 SRM SRSF10 ST13 ST3GAL2 ST8SIA3 ST8SIA4 STAG1 STAMBPL1 STRBP STRIP1 STRN STX3 STYX SUFU SUN2 SUSD6 SUZ12 SV2C SVEP1 SYDE2 SYNDIG1 SYNGR1 SYNRG SYT2 SYT6 TACC1 TAOK1 TAOK3 TARDBP TBC1D19 TBC1D4 TBKBP1 TBL1XR1 TBPL1 TDG TERT TFCP2L1 TFRC TGFBR2 TGFBR3 TGIF2 TGM3 THOC2 THRA THRB THSD7A THY1 TIGD5 TIMP4 TJP1 TLCD3B TLE4 TLK1 TM7SF3 TMC7 TMEM121B TMEM150A TMEM184B TMEM184C TMEM239 TMEM250 TMEM259 TMEM260 TMEM47 TNFAIP3 TNIK TNPO1 TNRC6B TOB2 TPD52 TRABD2B TRAF3 TRIAP1 TRIM26 TRIM71 TRMT112 TSHZ1 TSHZ2 TSLIG3A TSPAN31 TSPAN5 TSPAN9 TTBK2 TTC9 TTLL7 TULP4 TWF1 UBE2E3 UBE2J1 UBE2L3 UBE2Q1 UBE2R2 UBE2W UBE4A UBL3 UBR3 UBR4 UBXN7 UGGT1 UHMK1 UMOD UNC80 UPF2 USF3 USP14 USP42 USP47 USP6NL VAMP1 VAMP4 VAMP8 VAV3 VCAN VCF1 VCL VCP VIRMA VOPP1 VPS4A VSNL1 VWC2L WASF3 WASHC4 WDFY2 WDFY4 WNK1 WNT16 WNT3A WNT4 WWP1 XPO4 XPO7 YAF2 YTHDC1 YWHAH ZBTB10 ZBTB16 ZBTB20 ZBTB34 ZBTB37 ZBTB39 ZBTB8A ZC3H12B ZC3H12C ZC3H7B ZCCHC2 ZDHHC3 ZFPM2 ZHX1 ZHX3 ZKSCAN1 ZMYM2 ZNF449 ZNF652 ZNF654 ZNF711 ZNF827 ZNRF2 ZNRF3

Column: 12935_2023_2886_MOESM2_ESM.xlsx-Sheet1-Gene_Symbol
Caption: Additional file 2. miRDB
Genes (812): AAK1 ABCB5 ABCF2 ABHD2 ABL2 ACER3 ACOX1 ACTG1 ACTR2 ACVR2B ADAM23 ADAM7 ADAMTSL3 ADCY1 ADCYAP1 ADGRL3 AFF4 AGFG1 AGO1 AGO4 AHCYL2 AK2 AKIRIN2 AKT2 ALDH8A1 AMER2 AMMECR1 AMOT AMPH AMTN ANGPTL8 ANK1 ANK3 ANKFY1 ANKIB1 ANKMY2 ANKRD44 ANO3 AP1S2 APBA1 APLN APPL1 AQP11 AREL1 ARF6 ARHGAP17 ARHGAP18 ARHGAP19 ARHGAP32 ARHGAP5 ARID4A ARIH1 ARIH2 ARL11 ARL4C ARL8A ARMC1 ARMC8 ARPIN ASH1L ASIC1 ASPH ATF7 ATG14 ATL2 ATP11A ATP13A3 ATP1B2 ATXN1 ATXN1L ATXN7L1 AVL9 AXIN2 B3GALT4 BACH2 BAZ2A BAZ2B BCAP29 BCAT2 BCL11A BCL2L13 BCLAF3 BDNF BHLHE40 BLMH BMX BOLA3 BRWD1 BST1 BTG2 BTLA BTN1A1 BTRC C12orf76 C15orf40 C2CD5 C2orf42 C5orf24 C5orf47 CAB39 CACNA1C CACNA1E CACNA2D1 CALU CAMK2G CAMK4 CAMKK1 CAPZA2 CARM1 CARNMT1 CASP3 CC2D1B CCDC198 CCDC50 CCDC6 CCDC85C CCNJ CCNT1 CCNYL1 CD80 CDC14A CDC23 CDC25A CDC37L1 CDC42EP3 CDK14 CDK17 CDK6 CDK8 CDKN1C CEACAM7 CELSR2 CEP350 CEP85L CHD1 CHD2 CHD6 CHIC1 CHRM1 CHST11 CISD1 CLIC6 CLIP1 CLOCK CNIH3 CNNM2 CNTN5 CNTNAP1 COBLL1 COL4A4 CORO2B COX15 CPEB3 CPNE3 CRELD1 CRYBG1 CRYBG2 CSNK1G2 CSNK1G3 CTNND1 CUL4A CYP3A7 DBNDD2 DCAF12L2 DCBLD2 DCLK1 DCN DCP1A DCTN5 DCUN1D3 DDHD2 DENND1B DEPDC4 DESI1 DGKK DHX33 DICER1 DKK1 DLEU7 DLG5 DLL1 DLX6 DMBT1 DNAJA1 DNAJB4 DNAJC3 DPH6 DPP10 DPP8 DRD1 DSC3 DTNA DUS1L DUSP28 DYNC1LI2 DYNLT3 DYRK2 EBF1 EDA EDEM3 EDIL3 EIF4B EIF5 ELK4 ELP1 EN2 ENPP2 ENTPD1 ENTPD4 ENTPD7 ENTREP3 EPHA3 EPHA7 EPHB2 ERLIN1 ESPN ESR1 ESS2 ETF1 ETNK1 ETV6 EVA1A EXOC3L2 FAF2 FAM110C FAM117B FAM131B FAM133B FAM171A1 FAM20A FAM217B FAM219A FAM81A FAT3 FAT4 FBXL18 FBXL20 FBXW7 FCHSD1 FERMT2 FEZF1 FGF2 FGF7 FGFRL1 FHIP2A FLOT2 FMN1 FOXJ2 FOXP1 FRMD4A FRYL FUCA2 FURIN FZD6 G3BP2 GABRB1 GABRG2 GALNT13 GALNT7 GATAD2A GATAD2B GATC GCC1 GCC2 GDPD1 GFOD1 GFRA4 GGA3 GIT2 GLIS3 GLRA2 GMFB GNPNAT1 GNS GOSR2 GPAT4 GPATCH8 GPC6 GPCPD1 GPR12 GPR6 GRAMD2A GREM1 GREM2 GRID2 GRIK3 GRIN2A GSKIP GSTCD GTPBP10 HACD2 HAPSTR1 HAUS5 HCLS1 HDGFL3 HELZ HERC2 HERC4 HIC2 HMGA1 HMGA2 HOXC10 HOXD10 HS6ST3 HSD17B12 HSD17B13 HSDL1 HSPH1 HTATIP2 HTR4 HTT HYKK IARS1 IFIT1B IFNAR1 IGSF23 IGSF3 IHH IL10RB IL16 INO80D IRF2BP2 ITGA2 ITPR1 IZUMO2 JAK1 JAKMIP2 JPH2 KANK4 KANSL1L KAT7 KATNBL1 KCND1 KCNIP1 KCNMB4 KCNN4 KDM7A KIAA0930 KIF18B KIF1B KIF21A KIF23 KIF2B KIF3B KIF5A KIF5C KLF13 KLF4 KLF7 KPNA1 KPNA3 KRTAP10-4 LAPTM4A LARP4B LATS2 LCN15 LCOR LGR5 LIN28A LONRF1 LRP1B LRP2 LRRC15 LRRC61 LRRN3 MAMLD1 MAP2K5 MAP3K21 MAP3K7 MAPK8 MBNL1 MBNL2 MBNL3 MBOAT1 MC2R MCFD2 MCM7 MDM4 MED26 MEF2D MFN2 MICAL2 MIF4GD MIGA1 MINDY2 MLH3 MLIP MLLT10 MMS19 MRPL19 MSI2 MTCL2 MTFR1L MTMR3 MTMR4 MTSS1 MYBL1 MYCN MYH9 MYO10 N4BP1 NAA15 NAA16 NAA20 NAA30 NAA60 NACC2 NAV2 NDEL1 NECTIN1 NEDD9 NEIL1 NEXMIF NF1 NFAT5 NFIA NFIB NHLH1 NKTR NOS1 NOVA1 NPAS2 NPAS3 NR1D2 NR2C2 NR4A3 NRBP1 NRIP1 NRN1 NRP2 NSG1 NSL1 NT5M NTRK2 NUDCD2 NUFIP2 NUP50 OAS3 ODF2 OGT OLFM1 ORAI2 OSBPL6 OSCP1 OSTM1 OTUD4 OTUD7B PABPC1L PACSIN1 PAFAH1B2 PAG1 PAK3 PALM2AKAP2 PANK2 PAQR9 PATE2 PATJ PAWR PCDH17 PCGF2 PDCD10 PDCD11 PDE3B PDE4D PDE8B PDIK1L PDK3 PDK4 PDLIM1 PDPR PDS5A PDS5B PDZD8 PGRMC2 PHACTR2 PHF20 PHF5A PHKA1 PHYHIPL PIGB PIK3AP1 PIK3R1 PITPNA PLAGL1 PLCB1 PLD1 PLD2 PLEKHA1 PLEKHF2 PLEKHS1 PLGLB1 PLGLB2 PNPLA2 POLA2 POLD3 POLDIP2 PPIL4 PPIP5K2 PPM1E PPME1 PPP2R3C PPP2R5A PPP2R5C PPP3R1 PPP4R3B PPP6C PPP6R2 PRDM11 PRKAB2 PRKAG3 PRKCE PRKD3 PRKG1 PRP4K PRPS2 PRR14L PRRT2 PSEN1 PSMD3 PSME3IP1 PSMF1 PTCHD3 PTH PTPN4 PTPRM PURB QKI RAB10 RAB11FIP2 RAB1B RAB30 RAB3GAP1 RAB40AL RAB40B RAB9B RAI14 RALBP1 RAMAC RAN RAP2C RAPGEF1 RASSF5 RASSF8 RBAK RBM24 RC3H1 RCAN1 RDH11 REST RET RFC5 RFX3 RGPD4 RGPD5 RGPD6 RGPD8 RIBC1 RIMS3 RNASEL RNF125 RNF157 RNF32 RNF38 RNGTT RNMT ROCK2 ROR1 RORA RPL34 RPS6KA6 RPS6KB1 RPUSD1 RRAGC RSBN1 RSPO3 RUNX1T1 RYBP S1PR3 SACS SALL1 SALL4 SATB2 SAV1 SBNO1 SCAF11 SCAF8 SCAMP5 SCN1A SCN2A SCN3A SCN8A SDCBP SDHAF4 SEC22C SEC24B SEMA5A SEMA6A SEMA6D SEPTIN5 SEPTIN6 SEPTIN8 SERPINB5 SETD5 SGMS2 SH2D4B SH3BP4 SH3BP5 SH3TC2 SIK2 SINHCAF SIPA1L2 SIX4 SKIC8 SLAIN2 SLC15A4 SLC1A4 SLC20A2 SLC23A1 SLC25A37 SLC26A7 SLC2A14 SLC2A3 SLC35A3 SLC35D1 SLC35G1 SLC44A1 SLC45A4 SLC71A2 SLC9A7 SLC9A8 SLITRK1 SMARCE1 SMC5 SMIM10L1 SMPD1 SMS SNCG SNRK SNTB2 SNX12 SNX18 SNX3 SOWAHC SOX6 SPATA13 SPATS2L SPDL1 SPDYE3 SPG21 SPRED1 SPRY2 SPRY3 SREK1 SRGAP1 SRSF3 SSBP2 SSU72 ST3GAL2 ST6GAL1 ST8SIA3 STAG1 STAMBPL1 STAT6 STOM STRIP1 STRN STXBP5 SUN2 SUSD6 SUZ12 SV2C SVEP1 SYDE2 SYNDIG1 SYNJ1 SYT10 TAF5 TAGLN3 TAL1 TAOK3 TARBP2 TARP TBC1D12 TBC1D19 TBCEL TBKBP1 TBPL1 TCAF2 TDG TECPR2 TGFBR3 TGIF2 TGM3 THBS2 THOC2 THSD7A THUMPD1 THY1 TIMCC TIPE1 TJP1 TK2 TLE4 TLK1 TM7SF3 TMEM132B TMEM135 TMEM170A TMEM200B TMEM221 TMEM248 TMEM25 TMEM260 TMEM33 TMEM35A TMEM47 TMEM71 TMEM87B TNFSF10 TNPO1 TNRC6B TNS3 TPD52 TRABD2B TRAF3 TRAPPC1 TRAPPC11 TRIAP1 TRIM10 TRIM59 TRIM71 TSC1 TSHZ2 TSLIG3A TSPAN5 TSPYL5 TTC17 TTLL11 TTLL7 TWF1 UBE2A UBE2J1 UBE2Q1 UBE2R2 UBE4A UBL3 UBQLNL UBR3 UBR4 UGGT1 UHMK1 UMOD UNC119B UNC5A UNC80 UPF2 USF3 USP24 USP42 USP49 VAMP1 VAMP8 VAV3 VCAN VCF1 VCL VEGFA VPS4A VSX1 WASHC4 WDR20 WNK1 WNK3 WNT16 WNT3A WNT7A WWP1 XPO1 YAF2 YRDC YTHDC1 YWHAH ZBED2 ZBTB10 ZBTB39 ZC3H12C ZC3H7B ZCCHC2 ZDHHC21 ZDHHC9 ZFPM2 ZFYVE16 ZHX1 ZIC5 ZMYM2 ZNF217 ZNF223 ZNF41 ZNF449 ZNF461 ZNF506 ZNF592 ZNF662 ZNF711 ZNF736 ZNF85 ZNF880 ZNF90 ZNRF2 ZNRF3 ZSCAN22 ZSCAN31
